Paper: PMC13522780 (part 2 of 2)
Gene lists read by software from the paper's tables and supplementary files (Rummagene). Names were converted to human gene symbols, whatever the organism studied; row order is not kept.

Column: mmc3.xlsx-DEG_VECs_Scar-Table_S2_Single-cell_RNA-sequencing_analysis_from_non-hematopoietic_cell_types_from_Degos_disease_skin_related_to_Figure_2
Genes (395): BHLHE40 IFIH1 HLA-DRB5 RRAS MYL9 PLXND1 EDN1 SLFN5 CIMAP1B SYPL1 SP110 ADAMTS4 NR2F2 PODXL UTRN C2CD4B STK24 CAVIN3 HOOK2 KLF13 IFIT2 CCNY NRARP TMED2 HEG1 PARP14 TXN GEM MT-CO1 DAB2 PDGFB CDKN1C GNAI2 SLC25A3 CLEC3B G0S2 FYN SEC11A ADAR RACK1 PDLIM7 ARID4B MYO1E CD55 OAS3 SERPING1 NHERF2 CAPNS1 HERC5 CRIM1 PLEKHO1 BOD1L1 EIF2S3 ARF4 DNAJC15 TLN1 TNFSF10 UBA52 MYH9 SLK DOCK9 MAFF NDUFC2 CDH5 CTSZ CSRP2 EEF1G EIF4B DUSP5 XBP1 LAP3 PSME2 IRF7 CXCL12 FLNB SHANK3 PHLDA1 COL4A1 DNAJB4 CALD1 IER5L NEDD9 CIRBP GJA4 TUBB4B EIF2AK2 PARP9 KDR MKNK2 UBE2D3 CD74 CDC34 KMT2A LMO2 MT-ATP8 TGFBR2 STC1 EPSTI1 GNB1 MXRA7 N4BP1 NCOA7 PCBP1 STAT1 SRRM2 DNAJB9 BRI3 GBP1 SNTB2 WARS1 ABHD17A ISG20 BTF3 BSG CRIP2 ITPRID2 HSD17B11 ANKRD12 SPRY1 H1-4 MT1A NUFIP2 MDK TPT1 MX1 DLL4 DYNC1H1 VEGFB MCAM PLSCR1 ENG STMN1 SLC25A6 PPP1R14B CDV3 AFDN MACF1 CSF3 CYCS TPM4 NET1 PRDM1 MED24 FAU VWF IL6 SOX18 HELZ2 DDX60L SLC15A3 ANKRD11 KLF4 SYNE2 EHD2 AHR IFITM1 ZNF267 IFIT3 EIF1 CYP1B1 UBE2M PSMB9 ARID5A EIF3F PDK4 PECAM1 SLC6A6 RIGI HERC6 ANKRD29 FAM110D EIF3L KLF2 GBP4 ANGPT2 ECE1 INSIG1 S100A11 CD81 COBLL1 TGOLN2 FAM241A SAMD9L HSPG2 SHFL NFIB OAS2 NOSTRIN APOL1 HLA-DPB1 CCL23 PLCG2 PALMD CD2AP TM4SF1 TRIM22 CDKN1A MAT2A NFIL3 AGRN MAPK3 HSPH1 SERPINE1 ISG15 ALPL MT-ND2 CXCL10 MYL12A CLEC14A IFI6 LRG1 RESF1 UBE2H SDCBP SHISA5 VEGFC EEF1A1 HERC2 PRSS23 SPATS2L CX3CL1 FTH1 CCN2 HSPB1 BMPR2 CST3 HSPA1A ASS1 PLEC PCBP2 RBM3 COL15A1 HOXD10 A2M MT-ND3 COL4A2 UBALD2 SP100 BST2 HLA-B RSL24D1 PARP10 LAMA4 CMPK2 JUND EIF3E LGALS9 ALYREF IGFBP7 PREX1 TMEM70 MGP EEF1B2 RNF19B ROCK2 ERF MZT2B TAMALIN THBD BAG3 THBS1 PLAT MT-CO3 HES4 IFIT1 SEMA3G HSP90AA1 SAMHD1 GIMAP7 SSBP4 IFI44 DDT FN1 SERPINB1 TLE5 HNRNPA0 VWA1 EMP1 PNP PLCB1 TGFB1 SMCHD1 YPEL3 EEF1D CXCL11 IFITM3 HNRNPA1 ATP13A3 ARHGAP21 GJA1 MET TOMM7 CRYBG3 NPM1 HSPA1B GNAS COL18A1 EIF4A1 ETS1 HERPUD1 ITM2A SPARC NOTCH4 TMOD3 OASL CTSB LGALS3BP GRN SLCO2A1 SLC25A5 PCNX1 LAMB1 PABPC1 FABP5 AKR1C1 HNRNPF IFI44L NR4A2 IER3 NRP1 TAF10 XAF1 SETX ODC1 SYNPO EIF4E DIPK1B ACTN4 ZBTB7A SPTAN1 ADIRF TYMP CCNI NES SHB MX2 NRN1 MAP4K4 AP1S2 STAT2 CLIC4 PML IFI35 LY6E H2AZ1 CDK2AP1 TUBA1A RSAD2 QKI SULF2 CD9 IER5 HEBP2 OAS1 DNAJB1 PTPRM KDM2A CRTAP ZC3HAV1 EVA1B EFHD2 IQGAP1 NACA H1-10 EMP3 MYL12B UBE2L6 IFI27 MAP2K2 AREG EPAS1 APOL6 IGFBP4 TIMP1 COMMD6 FTL CREM MT2A CCN1 HMOX1 NDUFS5 MAP4 TTC19 FBL NOP53 LDHA LGALS1 NDUFA13 RHOJ CXCL3 EEF2 PLPP1 RNF213 TGIF1 MSX1

Column: mmc3.xlsx-Up_shared_KC_SM_EC_VEC_FB_Inf-Table_S2_Single-cell_RNA-sequencing_analysis_from_non-hematopoietic_cell_types_from_Degos_disease_skin_related_to_Figure_2
Genes (65): HSPA1A GBP1 TYMP RIGI ISG15 OAS1 PML CD81 PARP14 PARP9 SP110 HLA-F EIF2AK2 GBP2 ZNFX1 LGALS3BP ADAR H1-10 TNFSF10 BAG3 IFI44 STAT1 OAS3 MX1 IER5L XAF1 GNAS IER5 PLAAT4 IFIT1 IFIT2 IFITM3 UBE2L6 HSP90AA1 IFIT3 LAP3 RNF213 IFIH1 TRIM22 PLSCR1 SHFL PSME2 RSAD2 CIMAP1B SP100 SERPING1 BST2 HLA-A IFI44L HERC6 CD74 HLA-B EPSTI1 PSMB9 PSMB8 OASL OAS2 IFI27 HERC5 IFITM1 CMPK2 HSPH1 LY6E IFI6 IRF7

Column: mmc3.xlsx-Up_shared_KC_SM_EC_VEC_FB_Inf-KC_Basal_SM_Peri_Eccrine_VEC
Genes (63): PLAAT4 IFI27 IFIH1 BST2 IFIT3 XAF1 OAS3 TYMP H1-10 PML HSPH1 GBP2 RSAD2 IER5L CD81 BAG3 LAP3 IRF7 SP110 IFITM1 SERPING1 IFIT1 EPSTI1 STAT1 UBE2L6 MX1 CMPK2 OAS1 ISG15 GNAS OAS2 SHFL IER5 PARP9 CIMAP1B SP100 HSPA1A HLA-A ZNFX1 IFIT2 PLSCR1 TRIM22 LGALS3BP IFITM3 RNF213 PSME2 PSMB9 GBP1 HSP90AA1 TNFSF10 HLA-F LY6E HERC6 EIF2AK2 PSMB8 HERC5 ADAR PARP14 RIGI HLA-B OASL IFI44 IFI44L

Column: mmc3.xlsx-Up_genes_shared_Basal_KC-Table_S2_Single-cell_RNA-sequencing_analysis_from_non-hematopoietic_cell_types_from_Degos_disease_skin_related_to_Figure_2
Genes (155): TAP1 SELENOW KRT5 IRF9 LGALS3 PARP14 HLA-C PLIN2 TIMP1 SP100 OPTN ASS1 CXCL8 PSMB9 HLA-DRB1 IER5L CD74 STAT1 SUMO1 LY6E EGLN3 HERC6 ISG15 CXCL2 CSRP2 SERTAD1 CLIC1 SPINK5 GUK1 IFI44 MX1 KRT16 GEM ARL4A IFIH1 HLA-DRB5 RSAD2 SP110 S100A9 POU3F1 UBE2L6 GSTK1 OASL HLA-E ASPN UBB BST2 DDX24 LSP1 HLA-B UAP1 HSPB8 PSMB8 CST3 HOPX ITM2B MRPS6 CCL27 IFI6 IFITM1 IRF7 PLAAT4 PDLIM1 MRPL18 S100A8 BCL3 HSPB1 CD81 EHF RIPK2 TPPP3 IMPA2 PRDX6 SOD2 GSTP1 IFI44L CA2 ELP5 CIMAP1B HLA-F C1S GBP1 PHLDB2 PPIB HBEGF PSMB10 S100A11 RIGI GBP2 HRAS LAMP3 IFITM2 IFI35 CBR1 PSME1 IFIT1 C1R MYL6 ANXA2 PSMA6 NCOA7 NINJ1 ANXA1 HLA-DQB1 IRF1 LAP3 DNAJA1 PNRC1 HLA-A IFI30 CAPG SERPING1 PSMB3 CXCL3 OAS3 HCAR2 CLEC2B EPSTI1 LY6D TRIM22 HSPH1 TYMP HLA-DRA CRIP2 PLAUR PSME2 IFIT3 TNFSF10 ARPC1B CENPP PARP9 XAF1 HSPE1 CEBPD IFI27 S100A2 GDPD2 OAS1 KRT14 TAGLN2 ABRACL PLP2 RNF144B LGALS3BP GNAS ADRM1 IFITM3 B2M HSP90AA1 EIF2AK2 RNF213 TMSB4X PRXL2A PLSCR1 CACYBP

Column: mmc3.xlsx-Down_genes_shared_Basal_KC-Table_S2_Single-cell_RNA-sequencing_analysis_from_non-hematopoietic_cell_types_from_Degos_disease_skin_related_to_Figure_2
Genes (33): MT-ND2 IER3 MT-ND3 GSTM1 C19orf33 MT-ND4L MT-CO2 SLC25A6 LGALS1 TOMM7 EEF2 MGST1 EIF3E EEF1A1 EIF4B VPS51 DKK3 MT-ATP6 TPM1 MT-CYB MT-ND5 TM4SF1 VIM CITED2 MT-ND1 JUNB MT-ND4 MT-CO1 NOP53 CCN1 MT-CO3 PCBP2 EIF3L

Column: mmc3.xlsx-Up_genes_shared_VECs-Table_S2_Single-cell_RNA-sequencing_analysis_from_non-hematopoietic_cell_types_from_Degos_disease_skin_related_to_Figure_2
Genes (218): TRIM22 COL4A1 H1-10 SP110 MT-ATP8 ISG20 SRRM2 LMO2 TUBA1A CDK2AP1 CCNY MACF1 DNAJB1 IFIT3 NR2F2 SLK TIMP1 A2M WARS1 PPP1R14B KDM2A IFI6 ANKRD12 DUSP5 SLC15A3 NFIB HERC5 CD2AP SPATS2L TLN1 AFDN HEBP2 COL4A2 SOX18 HSPB1 YPEL3 IFI44L HLA-DPB1 IQGAP1 PTPRM SAMD9L MKNK2 IFIT1 NES IRF7 STK24 ADAR BOD1L1 RSAD2 PARP9 JUND MZT2B CTSZ PECAM1 ENG TMOD3 KDR KLF13 EPSTI1 MDK GBP1 UTRN GNAS HLA-DRB5 APOL6 HERC6 C2CD4B LAP3 FAM110D ITPRID2 MXRA7 KLF2 GNB1 DDX60L OAS2 HSPH1 HSP90AA1 IGFBP7 DIPK1B GRN PALMD ZC3HAV1 CAPNS1 PLCG2 EIF2AK2 CST3 RRAS THBS1 BAG3 DYNC1H1 EDN1 CCN2 COBLL1 LGALS9 CXCL11 ARHGAP21 PARP14 TLE5 UBALD2 NCOA7 VWA1 SLFN5 MAP4 SERPING1 CD81 RNF213 SP100 NOSTRIN UBE2L6 IFI44 SMCHD1 PSMB9 KMT2A TAMALIN ALYREF CLEC14A TYMP SLCO2A1 OASL FYN HES4 TAF10 CDKN1C PML CALD1 MET IER5L MX2 MX1 MYL12B FAM241A RNF19B OAS3 SETX PLSCR1 GNAI2 COL15A1 BRI3 PSME2 IFITM1 PDGFB CMPK2 STAT1 HSPA1B MYL12A CDV3 IFIT2 BST2 CCN1 LY6E HLA-B PLCB1 RESF1 UBE2M MGP CXCL10 DNAJB4 MAP4K4 SHFL BMPR2 SAMHD1 STAT2 IFI27 IFITM3 IFI35 TGFBR2 NUFIP2 HEG1 S100A11 AGRN RIGI ACTN4 CLEC3B ABHD17A HSPA1A IFIH1 OAS1 GJA4 GIMAP7 SULF2 ROCK2 XAF1 GBP4 N4BP1 CRYBG3 TGFB1 AHR SHISA5 DOCK9 SYNE2 TNFSF10 PCNX1 SPTAN1 FN1 MCAM CD74 CRIM1 QKI PARP10 MYO1E VWF H1-4 HELZ2 NHERF2 CX3CL1 ISG15 SHANK3 NRARP ARID4B CIMAP1B SNTB2 ANKRD11 IER5 MAP2K2 LAMB1 LGALS3BP HERC2 SERPINE1

Column: mmc3.xlsx-Down_genes_shared_VECs-Table_S2_Single-cell_RNA-sequencing_analysis_from_non-hematopoietic_cell_types_from_Degos_disease_skin_related_to_Figure_2
Genes (86): STMN1 CIRBP SLC25A6 SPRY1 HNRNPA1 EMP1 TMEM70 MED24 CYCS PCBP2 NOP53 MAFF AKR1C1 EIF3E CD9 TOMM7 MT1A NPM1 SLC25A3 HNRNPF EEF2 CXCL3 SDCBP RSL24D1 SEC11A INSIG1 FAU HNRNPA0 UBA52 AREG SLC25A5 EEF1G MT-ND3 PCBP1 EIF3F H2AZ1 XBP1 MAT2A PABPC1 PLAT TUBB4B ADAMTS4 RACK1 RBM3 EEF1D ODC1 TPT1 ITM2A EIF3L DNAJB9 GJA1 FTL BTF3 CDKN1A ARID5A CCNI STC1 ADIRF COMMD6 NACA HSD17B11 EIF4E FTH1 TXN CRTAP MT2A IL6 FBL TGIF1 EEF1A1 HERPUD1 LRG1 PHLDA1 EIF4B EEF1B2 MT-CO3 G0S2 PNP THBD CSF3 HMOX1 TM4SF1 LDHA EIF4A1 NRN1 EIF1

Column: mmc4.xlsx-DEGs_CSF_CD8_Sys_vs_Cut-Table_S3_Single-cell_RNA-sequencing_analysis_from_PBMC_and_CSF_CD8A_T_cell_from_Degos_disease_related_to_Figure_3
Genes (455): HMGN1 SF3B6 GBP5 CHST12 CD2 PARP10 TRIM25 ZBP1 GBP2 PRF1 DDX60 EIF3L PPM1K TRIM5 FBXO6 S1PR5 MT-ATP8 TMEM140 IDH2 FKBP11 EIF2AK2 UBE2D3 HELB RACK1 PRR13 BTN3A2 IRF7 DTX3L COX5B OAS3 PSMA4 KRT10 EIF1 IFIT3 OAS2 LDLRAP1 TRIM14 CARD16 SMDT1 UBE2L3 IFI6 THEMIS CD6 FCHSD2 PHPT1 IFI44 SQOR COX6C MBD2 TRIM22 SLC25A6 CD164 TAP1 PSME2 CCL3 SP110 CCR1 LGALS1 MT1F SMCHD1 MCL1 IKZF3 PSMA6 CASK GIMAP4 PARP12 YWHAH CXCL13 ITGA5 LAP3 H1-10 CASP1 BTF3 IFI27 XAF1 NR4A2 CD2AP ISG15 CD48 SLFN5 SP140 TSPAN17 GCHFR ARPC4 SP100 KEAP1 FHL3 NUB1 HLA-DPB1 CD74 SAMD9 GZMB CD8B MYADM RNF19A ATP5MK IFITM1 TMSB4X KLF2 MT-ND1 EFHD2 JPT1 MVP FAU KLF10 LPIN2 SMG7 TYMP ARPC3 PPIA SH2D2A KLF6 NT5C3A CHMP5 SORL1 IL7R KLF3 MT-ND6 EIF3F AZI2 FAM193A BEX2 SNX6 RAC2 SPATS2L MT1E LSP1 IFIT1 NMI WDFY1 STAT1 NACA APOL6 CSF1 RIGI CCL4L2 TIPARP ARHGEF3 PPP1CC ANXA5 RNF213 PLAAT4 SRGN AIF1 DNAJB6 LBH HLA-E EML4 LAIR1 CRIP2 JUND PIM2 OAS1 HNRNPA2B1 GLIPR2 SEM1 ENDOD1 SVIP PSMB8 C1GALT1 H3-3B PML CCNL1 PARP9 SAT1 RBPJ GNG5 GIMAP7 UTRN IFIT5 CD53 EEF1G EIF1AX NCOA3 LGALS9 SLA2 PGAP1 RIPOR2 CTSS TRANK1 PATL2 NCF1 MT2A ETV7 MX2 CD99 LRRFIP1 CMPK2 FOS PFDN5 EVL S1PR1 STOM HBB PTMS SHFL DRAP1 UBE2L6 XRN1 JUN ITGB1BP1 MT-CO2 CCL5 GNAI2 PARP14 IRF1 TNFAIP3 XCL1 SPTLC2 MOV10 NOP10 MT-ND5 RTP4 ELF1 COX6A1 ZNFX1 LYST IFI44L CNP THEM4 CLEC2D REC8 IRF9 HNRNPUL1 RHOB RGS1 PRR7 ALOX5AP PMAIP1 HLA-B HM13 UBALD2 LGALS3BP PNPT1 SHISA5 ZNG1E ALKBH7 TBX21 MX1 B2M DNAJA1 CDC42 IL2RG MT-ND4 ARID4B NAAA G3BP2 MT-ND4L NAPA TANK RASGRP2 CD8A UXT OPTN HERPUD2 SH3GLB1 TENT5A DIP2A DDX3Y SAMHD1 RCSD1 SELENOM MRPL10 SUMO2 EEF2 CMC1 HSH2D GPX4 SAMD9L USP18 LEF1 MAP4 PSME1 KLRD1 FTH1 MYL6 EIF3K S100A11 SUB1 APOBEC3H HERC5 HMGN2 CXCR6 BUD31 HLA-DRA FABP5 MT-CO3 CCR7 ZBTB38 DDX60L BTG3 PARP8 RBX1 OGFR USP9Y KLRK1 LAG3 ID2 CAPN2 C12orf57 EIF4B ADA LMNB1 AQP3 TNFRSF14 GPR183 STAT2 BCL2L11 HLA-A ADAR MT-ND2 CD38 TNFSF10 TMEM50A ANKIB1 IFI16 CLIC1 PPP1R18 ZNF581 PSMB9 FTL TRIM38 PSPH TPT1 MT-CO1 TIMP1 GYG1 TMSB10 NELL2 LAMP3 GZMH DUSP5 IFITM2 EHD4 EEF1B2 ARAP2 SLC38A2 CD96 SRSF7 AHNAK ODF2L ANXA1 KPNB1 TOP1 OTOF CALM3 EPSTI1 TAP2 ITGA6 IFIH1 CKS2 CPNE2 IFITM3 CCDC85B DOCK8 DHX58 SCML4 METRN GCH1 MYL12A ADGRE5 TTC32 PLSCR1 MT-ND3 GBP1 CRIP1 RNASET2 ECE1 HERC6 ICAM2 MIS18BP1 N4BP1 EEF1D CCR4 SCLT1 CD69 NBEAL1 RSAD2 BHLHE40 TMEM123 DGLUCY MYD88 APOBEC3G GSTM1 PTPRC HLA-DPA1 SIRAL2 TMA7 TBC1D1 IDS PRMT2 CIMAP1B EIF1AY CCL4 USP15 LY6E FASLG LMO4 PPP1R15A JAK2 HLA-DRB5 APOL2 ZCCHC2 OAZ1 RAB11FIP1 IFI35 MYL12B IFNG UTY PASK TOMM7 UBA52 ACAA2 HLA-DRB1 CTSC EEF1A1 HELZ2 TRIM21 IFIT2 MT-CYB PI4K2B BST2 RBCK1 WIPF1 ANXA4 TCF7 CTSW L3HYPDH PHF11 GBP4 CCR5 DYNLT1 BAX UNC93B1 MCOLN2 TENT5C OASL TRAFD1 ISG20 NOP53 TRIM69 UBC KMT2E MT-ATP6 TDRD7 SIRPG SVIL DUSP1 CFLAR COX5A NICOL1 PIK3AP1 BRD2 SEMA4C PALM2AKAP2

Column: mmc6.xlsx-C0_common-Table_S5_Single-cell_RNA-sequencing_analysis_of_systemic_Degos_disease_and_systemic_lupus_erythematosus
Genes (122): RHOB GBP1 MOV10 PARP10 KLF4 PPP1R15B FRAT1 FRAT2 LMNB1 HDAC7 HIVEP2 PARP12 CLU SAP30 ZCWPW2 MAP3K7CL TUBB1 IL1B APOL3 CBR1 ICAM1 FFAR2 TNFAIP2 RIGI PRKAR2B CCL3 NRGN TNFSF10 C2CD2L NFIA JAK2 KSR1 DUSP1 NCF1 PATL2 NBEAL2 PLAGL2 IFIH1 HK3 MSRB1 TRIM5 DHX58 DTX3L GBP4 RBKS CBFA2T3 HDAC4 ALAS1 TAP1 NEXN NADK MX2 NFE2 HSH2D SECTM1 GBP5 IQCN TAGAP PML KIAA1958 HELZ2 ATF3 PADI2 MYO18A ZBTB10 TMEM140 RRP12 CAVIN2 ARL5B STAT2 PTGS1 NAGK TPRG1L JAK3 ACRBP PDE4B NBPF26 PIGA PARP9 TSC22D1 TCF7L2 LIMK2 TSNARE1 DRC8 ARMH1 HOOK2 PDK4 IFIT5 UTY IRF7 GP1BB JUN IFFO2 ZFAT UAP1L1 H2AC6 HERC6 FOSB PARP14 NFKBIZ RHBDF2 DDX3Y GCH1 CSGALNACT1 SPARC STAT1 MXD1 CCDC200 KLF2 CASTOR2 MEFV COQ7 GNG11 ATP13A1 SLC44A2 PPBP SAMD9L SAMD4A IFI6 SP140 FOS TRIM22

Column: mmc6.xlsx-C0_common-Unnamed_1
Genes (30): CDKN2D FBXO6 SULT1A1 CLIC4 CITED4 TSPAN33 CLEC11A RBFOX1 H1-4 RRAS RHOU BRI3 TAF10 KLHDC7B OTOF RASGEF1B LILRA5 NECTIN2 SULT1A2 IFI27 S100P BBC3 SLC26A3 RAPGEF6 UBE2L6 MT1F H1-2 H1-3 SCO2 S100A9

Column: mmc6.xlsx-C0_common-Unnamed_2
Genes (46): IFIT1 DYSF XAF1 ZBP1 ISG15 CES1 MT2A RSAD2 ACSL1 PLAC8 IFI35 IFI44 TNFAIP3 EPSTI1 TRIM69 OAS3 APOBEC3A SOCS3 LMO2 SIGLEC1 NFKBIA DDX60 IFIT3 HERC5 LY6E GMPR IFI44L HLA-DQA2 CMPK2 IFIT2 PF4 IFITM3 IFITM2 NTNG2 BEST1 SERPING1 OAS1 ISG20 IFITM1 OAS2 OASL SPATS2L LGALS3BP TNNT1 NAPSA MX1

Column: mmc6.xlsx-C1_common-Table_S5_Single-cell_RNA-sequencing_analysis_of_systemic_Degos_disease_and_systemic_lupus_erythematosus
Genes (166): PGAP6 LPXN PARP10 TESPA1 PTGDS DTX3L SPON2 IFNG TESC CHI3L2 TRIM5 NMI ABI3 TOR2A SIT1 ST8SIA6 CISD3 SLC1A5 GBP5 PTPN18 NHERF1 LGR6 VCL AARS1 PALM2AKAP2 CHMP5 TNFSF10 CRYZ ZDHHC24 COX10 HSPA1A GSK3A PSMB9 KIAA0930 SAMD9L TRIM22 CARD16 FGFBP2 TMEM204 MPDU1 TWF2 CD38 MAPK13 GZMB USP9Y RIGI SLC38A5 OAS3 PRF1 PARP12 GSR RFLNB CCDC22 APOBEC3H C1orf162 EIF4G3 AP1S1 PPP1R18 GBP1 TAP1 CD74 BATF SLC25A20 EBP ADA TBC1D10B ALOX5AP DEXI REC8 APOL6 SP100 IFI16 PECAM1 FGR CSK CISD1 SAMD9 RSAD2 PDLIM1 PTRH1 CASP1 TAP2 PSMA5 SNX18 THEMIS GSTM2 IFIT1 IKBKG SLC25A29 MCM3 ECH1 CTSC LFNG CTBP2 PSMB8 EIF1AY DNASE2 CD6 SP110 PLEK YBEY ARHGEF3 ACP5 JAK2 PNPT1 PDZD11 COMT IFIH1 TRIM69 ADGRG1 MT2A DBNDD2 DDX60L PHF11 SYT11 DDX3Y SKA2 BAX MARCKSL1 WDR1 CLIC1 UTY APBA2 ARHGAP10 CYBC1 AKR1C3 SMC4 IPO4 SIRPG KDM5D TMEM273 PDLIM2 SH2D3C TMEM250 HLA-DQA2 CX3CR1 EZH2 ITGB7 CMPK2 LAP3 KIF19 PSMB10 CTNNA1 DRAP1 ASCL2 CDK2AP1 SLX9 IFIT3 SLC35D2 DPP3 ISG20 STAT2 GBP4 CCDC28B MX2 ENO3 GZMH BCL2L1 SETBP1 CLPTM1L SCO2 IRF9 ARHGAP18 PTPN6 ACAA2 IFIT2

Column: mmc6.xlsx-C1_common-Unnamed_1
Genes (22): ITM2A SNRPN S100A9 DDT ALYREF IFI27L2 MARCHF2 DHRS4L2 XCL2 DNLZ A1BG YBX3 RASGEF1B IFI35 IFITM2 OAS2 MSC RAPGEF6 LAIR2 NUDT1 CMTM7 CDKN2A

Column: mmc6.xlsx-C1_common-Unnamed_2
Genes (57): PYCARD HLA-DPB1 IFITM1 FABP5 IRF7 PLSCR1 NMRAL1 MT1E IFI44 JPT1 NPDC1 BPGM NFIL3 ISG15 FBXO6 HLA-DPA1 CD160 SYNGR1 CD81 IFI6 RHOB IFI27 BST2 HLA-DRB5 SAP30 HLA-DRA XAF1 HLA-DRB1 HLA-DQA1 LY6E HLA-DQB1 HERC6 OASL HLA-DMA LGALS9 PARP9 HERC5 UBE2L6 PSME2 TYMP EIF2AK2 COTL1 CLIC3 DDX60 OAS1 FAM89B PTMS IFI44L PHPT1 EPSTI1 MCOLN2 MT1F PSTPIP2 STAT1 USP18 LAG3 MX1

Column: mmc6.xlsx-C8_common-Table_S5_Single-cell_RNA-sequencing_analysis_of_systemic_Degos_disease_and_systemic_lupus_erythematosus
Genes (134): PPBP MX2 ATF5 RUFY4 PATL2 PF4 TCN2 STAT1 NCF1 DRC8 H3C10 CD40 SECTM1 ATP10A DOC2B ZFAT CREM FCGR1A RSAD2 CD36 PLSCR1 F13A1 GP1BB PCID2 IL13RA1 FOS SLFN11 FPR1 SEMA4B EPSTI1 CAPG SNTB1 RHOU CAVIN2 MGST2 NEXN GBP1 KCNMA1 JUN LAP3 KLHDC7B GNG11 MYL9 SOCS3 S100A12 ZNF487 TRIM5 HPSE UBE2L6 GMPR MT2A ATP8B4 PRKAR2B NAGK C6orf120 HERC5 CD163 NRGN AIM2 STARD8 NBPF26 IFI44 OASL PLAC8 OAS3 MAP3K7CL CUL4A SPARC HOOK2 OAS2 H2AC6 RGL1 TMEM51 IFITM1 FOSB TMEM176A KCNN4 TRIM22 STOM IFIH1 STAT2 GPD2 NR4A2 XAF1 CMPK2 TFEC ZBP1 DYSF IFIT2 SERPING1 SPATS2L ADM ARHGEF40 LIMK2 IFIT3 TNFSF10 ISG20 CLU NMI PARP9 PDE4B CD2AP SIGLEC1 HELZ2 TNFAIP3 INSL6 LGALS3BP IFI35 MS4A6A TMEM268 CREB5 IFITM3 MARCO TNS3 RIGI DDX3Y TNFSF12 CD300E DDX60 HERC6 CX3CR1 MICAL2 CMKLR1 SAMD9L S100A8 IL1RN TNNT1 TUBB1 DHX58 KIAA1958 IFIT1 MX1 CBR1 GSN

Column: mmc6.xlsx-C8_common-Unnamed_1
Genes (10): BEST1 RAPGEF6 SULT1A1 RFLNB RASGEF1B SCO2 FAM89B CEACAM3 ENO3 RBFOX1

Column: mmc6.xlsx-C8_common-Unnamed_2
Genes (11): APOBEC3A RRAS CCDC200 HLA-DQA2 ANPEP CYP4F22 IFI44L IFI6 USP18 ISG15 IFI27

Column: mmc7.xlsx-DEGs_PBMCs_CD8_Post_Eculi-Table_S6_Single-cell_RNA-sequencing_analysis_from_a_systemic_Degos_disease_patient_treated_with_ruxolitinib_related_to_Figure_5
Genes (104): CCL4 APBA2 S100A4 DUSP1 ATG2A MT-ND2 JUND ITGB1 SPON2 CD69 HERPUD1 CLEC2D CNN2 SRSF5 GNLY CMC1 ATP2A3 MYL12A ICAM2 S1PR1 GADD45B MT-ND4 MRPS6 CCNH ALDOA COTL1 CELF2 IFNG H1-4 CLIC3 DUSP2 HMGB1 FOSB CX3CR1 TXNIP CD27 ADGRE5 ASCL2 GPI CXCR4 ZFP36L2 MT1E B2M MAP4K1 H1-3 EMP3 HLA-DRB5 SMAP2 IL7R PMAIP1 ISG20 TSPYL2 CTBP1 CD52 MT-ATP6 PKN1 TIGIT STK38 NFKBIA MT-ATP8 FOS TSPAN32 IER2 TMSB4X FKBP5 SYTL3 TSC22D3 DDIT4 HLA-DRA S100A9 UBC HOPX AKIRIN2 PIK3IP1 CD74 TUBA4A MT-ND1 H1-2 YBX1 PRSS23 FGFBP2 ARHGAP45 ZNF683 ZFP36L1 PPP6R1 GZMK PTPRCAP H1-10 SELL ARHGEF1 IFITM2 KLRB1 JUN DGKZ PPP1R15A GIMAP7 SOCS1 ZFP36 PRDM1 CORO7 HLA-DQA1 TCIRG1 CRIP1 GSR

Column: mmc7.xlsx-DEGs_PBMCs_CD8_Post_Ruxo_1wk-Table_S6_Single-cell_RNA-sequencing_analysis_from_a_systemic_Degos_disease_patient_treated_with_ruxolitinib_related_to_Figure_5
Genes (47): CX3CR1 APOBEC3G PSMB8 SH2D2A ACTG1 CCL4 GIMAP5 SLFN5 SRGN H1-4 UCP2 GIMAP4 PPP2R5C H1-2 ARPC1B KLF3 IFI16 KLRD1 SPON2 DENND2D H3-3B BTG3 MX1 GZMB SIT1 FKBP5 ZFP36 UBE2L6 GIMAP1 DYNLL1 ISG15 ISG20 PTPRCAP ABI3 STAT1 ADGRE5 CD3D HSPA8 GZMM CD53 PSMB9 CD69 PRF1 GBP1 PSMB10 MT2A TAP1

Column: mmc7.xlsx-DEGs_PBMCs_CD8_Post_Ruxo_4wk-Table_S6_Single-cell_RNA-sequencing_analysis_from_a_systemic_Degos_disease_patient_treated_with_ruxolitinib_related_to_Figure_5
Genes (1241): PRRC2C DAXX SIGIRR SRSF3 MT-ND1 LIMD2 S100A9 PDE4D ADNP2 TMEM230 IFI6 CCT7 SRRM2 DBI EMP3 PHPT1 KLRK1 CENPC PNRC1 ANXA4 TMEM258 KLF3 GIMAP5 CDK16 CACUL1 MRPL52 SDCBP RIPK2 ZFAND2A CSTB TNFRSF1A HECA NSD3 CCDC59 TRIM22 DUSP8 CALCOCO2 ISG20 TWF2 FIBP IDI1 C14orf119 TP53BP2 ZCCHC2 KANSL2 ARPC5 PGRMC2 ZNF207 IRF2 CALM2 PLAC8 DUSP2 ZNF644 GSPT1 TMEM250 SLC38A2 POLD4 CALM1 RBM33 XRCC5 CAPZB KRR1 HNRNPH3 GADD45GIP1 MYL6 ACAA2 ATP5PF NAA38 RMND5A RICTOR AKR1B1 UQCR11 GPI SELPLG GBP1 OASL GGNBP2 SLC25A11 MRPS18B UBC TMEM208 SLFN5 NUP58 COPS6 RNF5 MT-ND5 DDX17 SERINC3 SKI GPR65 SELENOF ATG14 GIMAP7 RPA2 MTLN ARPC3 SCP2 CARD16 PKM MT-ATP8 GNAI2 PIN4 PPM1M ATP5F1E IQGAP1 ARPC4 IL6ST SSBP4 KLF6 KRTCAP2 RLF PDCD10 HLA-DRA SEC13 BTG2 COPE MT-CYB RANBP1 RBM39 PSMD7 PTPN6 LGALS1 CSK TWF1 TMEM141 FKBP1A SELENOW ABI3 CASP1 MYLIP ATP5MC3 DNAJB1 DNTTIP2 EMC3 TRAPPC6A RAB5A CD99 CD44 CCDC167 PTRH1 SRSF7 ITSN2 MAPK1IP1L IRF2BP2 COPS9 PNKD SIK3 FLNA DDX18 TSC22D4 ANKHD1 RALBP1 NUDT4 VAMP5 IKBKG PELI1 MAGED2 CD52 NHP2 CD83 ANAPC11 RHOH RAP1B AK2 LSP1 CFL1 TYMP DDX6 TMED10 COPZ1 TAGLN2 PPIA HLA-DRB5 MSL2 EP300 PYHIN1 LY75 MT-ATP6 ALKBH5 IFIH1 BCAS2 LDHB TRAPPC1 ZNF326 HLA-E ETFA ATP2B4 ATG2A RPN2 CTSC TSPO HSP90AB1 ELL2 HERC5 TECR TINF2 RGS2 JAK3 DEF6 LAGE3 MANF CSDE1 LY6E PRMT2 ACBD3 HLA-DPB1 NDUFB11 PPM1A DCAF7 RGS19 POP5 GNA13 H1-2 CNOT1 APOBEC3C IFI16 CD8B PMAIP1 CDC25B RBM7 PSME2 RSRC2 H3C4 ITGA4 PTS BNIP3L NFIL3 ECD YBX3 HNRNPH1 PARK7 EIF4H BRK1 IFNGR1 DDX3X MCL1 B2M BTN3A2 BCL7B KLHL11 CBX4 NCBP2AS2 DUSP11 JUND CREBBP DCTN4 PIGA BUD31 HSP90B1 FTH1 CLIC3 TAX1BP1 MED10 YWHAB IRF9 HLA-A SP110 SETX BMAL1 ATXN7 PATL1 TMEM256 TSC22D3 FLI1 COMMD8 THOC7 GIMAP4 MADD ESYT1 S100A8 HOPX SNRK TAF10 MRPS12 ATP5MK PTGER4 DDIT3 RGL4 PFKFB3 GDI2 METRNL PDLIM2 HMOX2 PHF20 ISCA1 ZFC3H1 LSM6 FOS ANXA11 NDUFB1 ESCO1 TSTD1 CCNL1 RBBP6 BACH1 SF3B1 MFSD11 RIOK1 TRAF3IP3 METTL23 PYCARD SPCS2 ARPC2 DUSP23 RB1CC1 LBH UBE2B COX6A1 UBE2L6 SELENOH LCP2 XBP1 MRPL48 RBL2 EXOSC6 NGDN CORO1A ATF6B DAD1 RAB30 NDUFB4 TUFM LIX1L ATP5MF TNFSF12 COMT POLR3GL NKTR ODC1 ZNF281 CCDC6 TBX21 PPP2R5C DNAJC2 BST2 HLA-F NOCT RPF1 TIMM8B PTAR1 SETD2 MTIF3 CASZ1 IRF7 IFRD1 MEF2D DGUOK SPON2 ETF1 HNRNPL CNPY2 OST4 MIER1 PFN1 UCP2 TRADD ARF5 FAM133B RAC2 EIF2S2 RPRD1B NDUFB10 CLIC1 PHF12 IFIT1 SP3 YTHDC1 NUP54 KRCC1 SAMD9L CD47 TUBA4A ITGB7 OTUB1 MRPL14 OAZ1 AMD1 PSENEN DTX3L ZFP36L1 LAPTM4A ATP6V0D1 CPD NAMPT HSPA8 TXLNG TGFBR1 MRPS18C POLB CAPNS1 S100A6 RNF213 PDIA3 KMT2E LAG3 MEA1 PIM3 GET3 LATS1 NMRAL1 MORF4L1 KIAA2013 CD3D TSR3 CD300A CCNG1 PEPD SDAD1 GLRX CIRBP NOP53 KLF9 ENC1 RASA2 WDR1 DUSP5 TEX264 ENO1 MVP CASP8 PARVG RAB29 SELENOK SDF2L1 HMGB2 NDUFB7 NECAP1 AHR COX7A2L GZMH SECISBP2L HERPUD2 TOMM6 CLEC2D RELL1 CALR DDRGK1 HNRNPF RIC1 METTL5 NICOL1 TAPBPL G6PD RNF125 SNX17 CD63 FBXO6 RSBN1L FOXO1 PDAP1 TMED9 SRSF5 NDUFAF8 ATP5PB FBXO7 NDUFA11 BCLAF1 KBTBD2 RELB AP1M1 MAFF TOP1 FDPS ARLN FCGR3A CITED2 SYTL3 CANX TOMM20 ITGB2 YME1L1 CAMLG NDUFA13 SPCS1 MGST3 TUBB2A ACTN4 TTC38 UBQLN1 MEX3C THEMIS SLC3A2 PRSS23 SNX6 PTGDR NOP10 PRDX5 CDK11A PDIA6 EZR TIPARP DBNL APBB1IP APOBEC3G EEF2 CD320 KIF20B SKIC8 LITAF ADAM10 BCAP31 ATP6V1F NR4A3 RIOK3 RAB37 NDUFS8 PPP1CA ZC3HAV1 UQCRQ CRIP1 RNF115 PCMT1 PARP1 SUCO KLRD1 ZNF639 HSD17B10 ROMO1 RBM22 ZFAND5 YWHAZ ANXA5 SHISA5 NME2 DNAJA1 RECQL HIGD2A LAMTOR4 CD81 NEDD9 CD3G COA3 SUN2 EDF1 NDUFA1 JMY PIK3IP1 TRAPPC5 EIF1 MX1 SDE2 JMJD6 APMAP SAT1 CSRNP1 MRPL34 NR4A2 STRAP CFAP298 PDIA4 TAP1 PRDX1 PPP1R18 ZNF800 CCT3 FBXO33 HLA-B RLIM PRMT1 TGFB1 RAP1A RORA PSMC4 CTSD TUBB WBP11 MYO1F SH2D2A BRD2 CSNK1D GHITM PLAAT4 PHF11 TIMMDC1 HNRNPA0 H1-10 YDJC CCNT1 HLA-DPA1 ANXA1 CHCHD10 ANKRD11 CD74 HSPB1 NDUFB3 S100A11 ZNF292 CIAO2A NAA20 NDUFA8 TMSB10 STOM CCT5 AP1G1 ATP6V1H MRPL51 MAPK1 SEC11A H1-4 ORMDL2 ZC3H15 HNRNPA2B1 TMCO1 PLEKHM1 B3GNT2 PHB1 SIRPG ADAR PNPLA8 NRBP1 PARP10 CCDC85B PSMB9 SMARCA5 PTPN4 CBX3 SUMO2 IL2RG CRY1 ATOX1 CLK1 NOP58 PSMA6 CCNH SH3BGRL SLC7A5 PLEK NGRN FCMR SBDS BTN3A3 DUSP10 MICOS10 PDE4B FBXW5 REEP5 TSPAN14 PCBP1 RFC1 JOSD1 RER1 HCST PRELID3B TSC22D2 GPSM3 PPP2CA NFKB1 MYO1G BLOC1S6 PPP1R16B CEP95 CISD3 PPP2R2D RAB5IF MRPL10 CYC1 DUSP1 PRKDC MT-CO3 GIMAP6 HERPUD1 ATP5PD PSME4 KPNA2 PFDN2 IFIT2 PDCL3 TMEM35B CEBPZ CHURC1 SRSF10 ITPA ARHGAP30 UBL5 SRI NFKBIA SASH3 EHD4 SRRM1 SEM1 SDHD PCIF1 GADD45A BANF1 SLC2A3 ZNF451 GZMB RNF138 NUP98 GTF2H5 CCNK AP2S1 CREBRF GABARAPL2 HSP90AA1 SERF2 ADGRG1 H3-3A PCGF5 NDUFAF3 TMBIM4 TERF2IP IER5 SERTAD2 MIF WTAP RHEBL1 USP3 PLSCR1 DDX24 IRF3 NDUFA2 SFPQ BIN2 FOSB COX8A RABGGTB VIM IMP3 RNMT LTB VASP CRY2 SYTL1 H4C6 DDX5 OSTF1 TIMM23 MESD MRPL20 TFRC ELOB ARHGDIB ITPRIP ACTR3 PTPRC SLAMF7 BTG3 LIME1 S100A4 SAR1A PLIN2 RBX1 RCBTB2 HBS1L MT-ND4L COX7C TENT5C CWC15 BTAF1 ARF1 ARIH1 REL ZFP36L2 TAP2 CNOT8 H4C3 HAX1 GTF3C6 PARP9 PPIE NSMCE1 OSER1 LMAN2 TRAF4 SLC75A1 UHRF2 FUS HSPA5 ATP5MC1 RANBP2 CDC5L TIMM13 CXCR4 TPT1 DUT GBP4 LGALS9 PSME1 TXNDC11 IL2RB HLA-DRB1 AFF4 PRDX2 NR1D2 HLA-DQA1 SREK1 MT-ND6 COTL1 PA2G4 BSG IKZF5 CCNI ZNHIT1 SARAF PSMB8 RAB2A CDV3 DDOST VAMP8 CHD1 S1PR4 CNN2 CD69 GTF2B POP4 SEPTIN1 PLSCR3 SAP30BP DHRS7 DNAJB6 SERPINB1 SDHC SMIM29 POLR2L MAT2B DDX21 WAS ZFPM1 CAPN2 ZBTB1 PTGER2 ASCL2 RBM8A STK17B APRT BCL6 LCP1 HCLS1 RNF114 GIMAP1 DENND2D WDR83OS MYL12A GABARAP ETV3 SKAP1 LEPROTL1 CDK17 ARID5A MICOS13 MT-ND2 QKI RHOA ANXA6 UBE2S CTPS1 CD53 AGTRAP BRD1 IDS SOD1 TMEM179B SPOCK2 YES1 TAF15 GSDMD GSTO1 ACTR2 SLAMF6 RGS1 CKLF TRMT112 NUFIP2 CTDSP1 CAT BTG1 GSTK1 SYAP1 RBM25 COG3 PIK3R1 TSPYL2 RBMX WHAMM EPRS1 YBX1 RNASEK KDM2A ZNF394 PSMA5 ITGB1 ZNF331 ARL2 TNFAIP8 NDUFA3 STAT1 RESF1 DDX3Y LTA IER2 DUSP4 VSIR DRAP1 MIDN C1orf162 ELF2 HNRNPA1 GMPR2 PDCD5 VCL OAS1 RGS14 PPCS PRKACB FOSL2 SEPTIN6 BATF CD27 FCRL6 MAPKAPK2 DYNLL1 TOB1 TPP2 CD3E GZMA FOXN3 RBM34 PRR13 GRK6 GZMM MYL12B ECH1 ISG15 RIPOR2 CD58 OAS2 CYB561D2 SRP9 ADD3 TMEM160 COX6B1 MAF NOSIP ANAPC16 PYURF SH3BGRL3 EGLN2 SLC66A3 IDH2 RAB1B GNG5 CAP1 PSMD13 JUN SLC25A36 WDR74 NFKBIZ FGR NDUFS6 PSMA4 LNPEP CD8A IL32 MBP LPXN NHERF1 DDX47 PAK2 GMFG MFNG ITGB1BP1 PARP8 TPM4 DECR1 SIT1 CX3CR1 TSLIG1 BHLHE40 HDAC1 PPP2R1A PSMD4 PPP4C TIMM17A RBCK1 EML4 NEDD8 NDUFB2 FERMT3 M6PR PHF1 IKZF3 TMBIM6 PRR5 TPST2 USP16 EID1 TMEM273 ABRACL TOR2A PNISR CNBP MAD1L1 FKBP5 UBE2D3 MRPL24 MSN COX6C GABARAPL1 EIF6 JMJD1C NFKBIB H2AC16 SH3BP1 ACTG1 FAM53C ARL6IP5 BCL3 TMF1 FLT3LG UQCR10 MT-ND3 ILF2 ATP6V0E1 RNF167 RWDD1 ELOC POLR2G KLHL28 SRSF9 NMI PPP1R15A CHD2 CYBC1 OGFR CAPN7 GADD45B DDX39A RNF139 COPS2 COX5A SLC25A25 SAMD3 HMGN4 SSR4 TMEM109 S100A10 PSMB10 IQGAP2 SPTY2D1 FOXP1 RPN1 VPS37B CDKN1A CYBA LAT MDH1 PSMB3 CST7 BSDC1 STING1 TMSB4X DBF4 VKORC1 CEMIP2 NFATC2 HIF1A SLC38A1 AURKAIP1 LAMTOR2 AP1G2 CCL3 RSL1D1 YTHDF3 NDUFS7 CCDC107 PRF1 ITM2B DDHD1 NDUFB8 MAP1LC3B TNFAIP3 VPS72 ATP5MC2 RSL24D1 CDK2AP2 DDX60 ABHD17A PHF3 RAB1A SESN1 RPUSD3 MRPS34 ZC3H12A PRELID1 PLEKHJ1 LRRC8C PER1 ILK POLR2E SOD2 NXT1 CHD8 YPEL5 SOCS3 DYNLL2 TBCB PIAS1 KDELR1 YWHAQ CTDSPL2 NUDT22 HMGXB3 BZW1 PSMC5 HAUS2 HSPA9 IFITM1 EIF1B ATP5IF1 GNB2 TPI1 KLRG1 ZBTB10 IFNG RALGAPA1 ZFP36 TBC1D10C EIF5 SON H1-3 OSTC EPC1 CALM3 IFI27L2 PGAM1 COQ10B BLOC1S1 SMAD7 PPIB PABPC1 SPN FGFBP2 RHOB PSMA7 ELF1 TRA2B MVB12B ARF6 COMMD4 DCP1A CCND3 IFI44L SYNRG CDC37 MEAF6 NUTF2 SNRPA1 TADA3 RASAL3 IFI35 RBM38 ZAP70 IL16 NKG7 UBE2J1 MT1F USP9Y SRSF2 CD2 IFITM2 HAUS3 GTF2A2 TXN AREG RUNX3 USP12 SH3BP5 IFIT3 TALDO1 TP53INP2 SMPD4 SIPA1 SAMHD1 SIAH2 TRA2A CNDP2 XPO4 SYNGR2 RNF19A BIN1 CRYBG1 EPSTI1 ACTB H3-3B RASSF1 POLR2A DIAPH1 NINJ1 CUL3 GLIPR2 NSMCE3 MAP3K8 MYDGF PRDM1 VPS28 PRP4K STX11 TMOD3 NDUFA12 PYCR2 HNRNPA3 GUK1 TLN1 GSTP1 TNF ABHD14A ARPC1B C9orf78 FAM177A1 LCK TRPV2 LSM2 FKBP3 UBE2I PDCD6 ANXA2 EVL ARID4B PDZD8 XAF1 ANP32A PSMD8 USP36 RNF145 RABAC1 UBE2V2 ICAM2 VDAC1 HLA-C EEF1A1 CSNK2B CTSW MRPS6 CHMP4A CHST12 TXNIP ALOX5AP KDM6A SLC71A1 EFHD2

Column: mmc7.xlsx-DEGs_PBMCs_CD8_Post_Ruxo_12wk-Table_S6_Single-cell_RNA-sequencing_analysis_from_a_systemic_Degos_disease_patient_treated_with_ruxolitinib_related_to_Figure_5
Genes (165): MT-ATP8 PLSCR1 TFEB PSMB8 CD55 CYBA HERPUD1 UCP2 CLIC3 SLFN5 CHD3 GIMAP1 PLAAT4 IFI16 PTMA KLF10 GZMB GLRX HP1BP3 LY6E RNF213 ACTR3 ISG20 TXNIP JAK1 HOPX IFITM2 PNRC1 CWC15 IFI35 GTF2B TYMP TAP1 PSMA5 RESF1 SAT1 PSMB10 RAC2 CXCR4 EIF1 GIMAP4 JUN HNRNPH3 TPM4 KLF2 CCND3 CD47 UBE2L6 ZFP36 CDKN2D ABI3 MYL12A TUBA4A IRF1 SAMD9L OXNAD1 HNRNPC MX1 SLAMF6 RBM38 PSMB9 PRSS23 IER2 PHPT1 FCGR3A EPSTI1 IDI1 IQGAP2 CCL4 PTGER2 GBP1 ACTB LGALS9 HSPA5 OSER1 CLIC1 S100A9 KLRD1 SOCS1 HMGB2 FKBP11 TENT5C ISG15 KMT2E SSBP3 WHAMM CRYBG1 SH2D2A DENND2D PARP9 RORA SBDS STAT1 ADGRE5 CYTIP STAT2 ISCA1 YPEL3 AHNAK H3-3B SPON2 SP100 S100A8 DUSP1 SUN2 BTG1 OAS1 NFKBIA SAMHD1 SRGN KLF6 CD38 JUND CCDC59 IFITM1 GIMAP5 HLA-F PSME2 CD3D MT2A AREG S100A11 TSC22D3 CREBRF PRDM1 CD53 PTPRCAP SLC25A3 CX3CR1 P2RY8 TRAPPC6A PARP8 TCF7 FKBP5 H1-10 S1PR1 PRF1 SMAP2 ALOX5AP IFI6 ZFP36L2 PYCARD HNRNPF DDIT4 SELPLG IRF7 ETS1 KLF3 IFI44L RHOB CD2 TRIM22 H1-4 ZFP36L1 IL7R BST2 VAMP2 ODC1 TMEM35B RGS19 CTSD OAS2 SIT1 ACTG1 ARPC1B
